Paper: PMC7413646
Source: Rummagene, which extracts columns of genes from supplementary tables. Genes are given as human symbols even where the study used another organism, and not in the table's order.

Column: v1.xml-Table_1-Susceptibility_risk_locus_Gene_Name
Genes (6): STYK1 APOE KCNK17 CR1 CETP COL4A2
